Paper: PMC13771394
Source: Rummagene, which extracts columns of genes from supplementary tables. Genes are given as human symbols even where the study used another organism, and not in the table's order.

Column: ADVS-9999-e78794-s001.docx-1-Primer
Genes (23): CCDC86 UBE2M ATM ABCC1 OTX2 SLC16A2 NSFL1C FBXO17 ABCB1 E2F1 SLC6A8 DDB1 SLC40A1 GAPDH NEDD8 CDK13 BRCA1 ABCA2 ATR CDK12 MYC FKBP4 ABCG2
